Paper: PMC9210750
Gene lists read by software from the paper's tables and supplementary files (Rummagene). Names were converted to human gene symbols, whatever the organism studied; row order is not kept.

Column: 12885_2022_Article_9783.nxml--Protein
Caption: in General cohort. The hazard ratio value of each protein was illustrated in Table **2**  The results of hazard ratio values for each protein in General cohortNFKB1STAT3CTSGTGFB1SNRPD2TAP1PDCD1
Genes (7): CTSG, NFKB1, PDCD1, SNRPD2, STAT3, TAP1, TGFB1
